Source: Rummagene, which extracts columns of genes from supplementary tables. Genes are given as human symbols even where the study used another organism, and not in the table's order.

Genes (5): ENO1 ENO2 GFAP MYC RBPMS
Column: iovs-66-9-63_s001.pdf-0-Unnamed_1

Paper: PMC12312767
